Paper: PMC12501297
Gene lists read by software from the paper's tables and supplementary files (Rummagene). Names were converted to human gene symbols, whatever the organism studied; row order is not kept.

Column: 41467_2025_63905_MOESM1_ESM.pdf-14-Unnamed_0
Genes (7): PKM RPL6 GDA MLKL PYCARD IQGAP1 PRDX1

Column: 41467_2025_63905_MOESM1_ESM.pdf-15-COL3A1
Genes (5): NUCB1 LRPAP1 TRIM25 RPSA SOD2

Column: 41467_2025_63905_MOESM1_ESM.pdf-15-HNRNPL
Genes (6): FLII PYCARD RPL15 GDA BTF3L4 RPL11
